Paper: PMC3191160
Source: Rummagene, which extracts columns of genes from supplementary tables. Genes are given as human symbols even where the study used another organism, and not in the table's order.

Column: pone.0026092.s004.docx-0-Overexpressed_in_subcutaneous_adipose_tissue_1
Caption: genes that were relatively higher in sqAds were also increased in SQAT vs. PCAT (**Table S2**)  Upregulated Homeobox Genes in SQAT and PCAT.(DOCX)  Click here for additional data file
Genes (14): IRX5, HOXC9, HOXC10, SATB1, HOXC6, IRX1, HOXA10, HOXB7, SHOX2, EMX2, HOXA9, PAX3, HOXA2, IRX3

Column: pone.0026092.s005.docx-0-Gene_Symbol
Caption: that our pcAds were significantly enriched for immune response genes (p-adj<0.001, Table 1 and **Table S3**)  Upregulated Immune Response genes in pericardial adipocytes.(DOCX)  Click here for additional data file
Genes (24): CD83, BLNK, CD27, LY9, CD8A, CXCL1, CYBB, C7, CCL4, CXCL5, CST7, NCF4, CCL5, PRG4, POU2AF1, CD28, VAV1, SEMA4D, IL1B, IGL, SH2D1A, CD274, LCP2, TNFSF9
